Paper: PMC3914679
Gene lists read by software from the paper's tables and supplementary files (Rummagene). Names were converted to human gene symbols, whatever the organism studied; row order is not kept.

Column: 1755-8166-6-62.nxml--Gene_acronym
Caption: this region, in total 795 genes were located and up until now, ten genes (POF**1**)  POF associated genes at the critical region on chromosome X which are affected at patientPOF1BBHLHB9DACH2DIAPH2CENPIPGRMC1BCORL 1XPNPEP2FMR1FMR2/AFF2
Genes (8): XPNPEP2, PGRMC1, DIAPH2, GPRASP3, FMR1, POF1B, CENPI, DACH2
